Paper: PMC6889463
Source: Rummagene, which extracts columns of genes from supplementary tables. Genes are given as human symbols even where the study used another organism, and not in the table's order.

Column: 13023_2019_Article_1227.nxml--Gene
Caption: are detailed in Table 3, while the rest of IMDs can be seen Table **4**  Pathogenic molecular defect of each genetically confirmed IMDDMPKDUXSMCHD1SNVCAPN3SNVFrameshift variantDYSFSGCGSGCAFKRPANO5Frameshift variantFrameshift variantSNVSNVSplice variantPABPN1EMDLMNAGMPPBGAAGAAIntronic variantSNVPYGMStop gainedSNVCPT2MYH-7ACTA1LDB3
Genes (16): ACTA1, ANO5, CAPN3, CPT2, DMPK, DYSF, EMD, FKRP, GMPPB, LDB3, LMNA, PABPN1, PYGM, SGCA, SGCG, SMCHD1
